Gene lists read by software from the paper's tables and supplementary files (Rummagene). Names were converted to human gene symbols, whatever the organism studied; row order is not kept.

Genes (58): RXRA, TMC2, PPP1R26, STK25, CORO1C, TEDC2, IPO13, DAB1, RFX2, XKR6, AMN1, HSPA9, MAST4, KMT2A, PRDM16, MED10, AXIN2, CNNM2, KCTD5, PC, ELFN2, ELMO3, EPPK1, PDLIM1, PRIMA1, SORCS3, PTPRR, ALDH4A1, UGGT2, ESRRB, PANX3, DOK3, LGALS2, PACS2, FBRSL1, POTEH, DGKD, HDLBP, MCF2L, APOBEC1, PRTN3, MELTF, SHISAL2A, IGDCC4, TBC1D14, PXN, POLM, PKNOX2, LMAN2, RASA3, MPIG6B, FKBP9, ATF6B, TMEM165, MUC21, ARL5A, MTHFSD, MRC2
Column: 13148_2020_924_MOESM4_ESM.docx-0-Gene
Caption: 2: Figure S1a and Figure S1b. The CpGs with p values < 1.0 × 10−**4**  Additional file 4: Table S4. CpGs with p-values <1.0 x 10-4 from epigenome-wide association study of maternal early-pregnancy glucose concentrations and DNA methylation - model without pre-pregnancy BMI adjustment. Table S5. CpGs with p-values <1.0 x 10-4 from epigenome-wide association study of maternal early-pregnancy insulin concentrations and DNA methylation - model without pre-pregnancy BMI adjustment

Genes (19): CD164L2, MAST4, TECR, WNT5B, GPR4, CCKBR, NGF, HIPK2, KCTD10, CHRNB2, BPNT1, NSD1, ADCY9, FOXN3, HTT, MAD1L1, CPA4, USP53, PNKD
Column: 13148_2020_924_MOESM4_ESM.docx-1-Gene

Genes (56): PKNOX2, RFX2, ELFN2, ARL5A, IPO13, PRTN3, TEDC2, DOK3, HSPA9, ALDH4A1, KMT2A, ESRRB, STK25, PC, MRC2, ELMO3, TMC2, PPP1R26, XKR6, SHISAL2A, HDLBP, CORO1C, CNNM2, TBC1D14, MUC21, MED10, RASA3, PDLIM1, FKBP9, PRDM16, MAST4, LGALS2, PTPRR, ZC3H7B, TMEM165, SORCS3, RXRA, PITX2, KCTD5, HLA-B, PRIMA1, PANX3, DGKD, LMAN2, POTEH, MPIG6B, POLM, AXIN2, MELTF, FBRSL1, MCF2L, UGGT2, PACS2, EPPK1, ATF6B, DAB1
Column: 13148_2020_924_MOESM3_ESM.docx-0-Gene
Caption: p values < 1.0 × 10−4 for both analyses are shown in Additional file **3**  Additional file 3: Table S2. CpGs with p-values <1.0 x 10-4 from epigenome-wide association study of maternal early-pregnancy glucose concentrations and DNA methylation. Table S3. CpGs with p-values <1.0 x 10-4 from epigenome-wide association study of maternal early-pregnancy insulin concentrations and DNA methylation

Genes (19): USP53, FOXN3, ADCY9, CHRNB2, GPR4, WNT5B, BPNT1, DLST, MAST4, HIPK2, HTT, CPA4, CCKBR, TECR, NGF, CD164L2, NSD1, KCTD10, PNKD
Column: 13148_2020_924_MOESM3_ESM.docx-1-Gene

Genes (18): GTF2H4, CNNM2, FBXO47, LY6H, SEMA4F, MAD1L1, MCF2L, POC1A, AP1S1, CELF4, PAM, CHLSN, SERPINA6, DENR, TMUB1, CCNI, RIPOR1, TBC1D14
Column: 13148_2020_924_MOESM6_ESM.docx-0-Gene
Caption: with differentially methylated regions in cord blood, analyzed using the dmrff package in R [2**6**]  Additional file 6: Table S6. Differentially Methylated Regions with p-values <1.0 x 10-4 associated with maternal early-pregnancy glucose concentrations. Table S7. Differentially Methylated Regions with p-values <1.0 x 10-4 associated maternal early-pregnancy insulin concentrations

Genes (8): GPBP1L1, LSG1, SH3GL2, PTPRN2, NAALADL2, ELFN1, TRIM27, PHKG1
Column: 13148_2020_924_MOESM6_ESM.docx-1-Gene

Paper: PMC7487846
